Paper: PMC12226520
Source: Rummagene, which extracts columns of genes from supplementary tables. Genes are given as human symbols even where the study used another organism, and not in the table's order.

Column: fimmu-16-1578986.nxml-Table_2-IO_Drug_Target_Module
Genes (8): CD276, IDO1, HAVCR2, LAG3, CD40, TNFRSF18, VSIR, STING1

Column: fimmu-16-1578986.nxml-Table_2-Immune_Activation_Status_Module
Genes (7): CD27, CD44, ICOS, IL7R, CD14, CD80, PDCD1LG2
